Paper: PMC8161957 (part 1 of 4)
Gene lists read by software from the paper's tables and supplementary files (Rummagene). Names were converted to human gene symbols, whatever the organism studied; row order is not kept.

Column: 13073_2021_908_MOESM6_ESM.xlsx-disease_genes-Cell_type_disease_genes_siginificantly_associated_with_AD_clinical_phenotypes_in_ROSMAP
Caption: genes were significantly associated with at least one clinical phenotype in ROSMAP (Additional file **6**)  Additional file 6. Human brain cell-type disease genes associated with AD clinical phenotypes
Genes (64): GALNT10, DCTPP1, CMIP, ZNF48, PPOX, SPRED1, ALDOA, FBXL19, LAMTOR4, LTBP4, NYAP1, USP21, ARHGAP5, RUNX2, PLCG2, ERCC2, KXD1, ZYX, ATG16L1, SLTM, BIN1, TMEM259, PSMC3, MED6, SORL1, RPS27L, TMCC3, ERCC1, PITPNA, PTK2B, ENAH, ZNF652, SLC43A2, ZNF594, RNF167, NFYA, SF3B3, CPEB2, RAB3A, APP, RAB8B, SPAG7, ARRB2, HDAC5, MPV17L2, STX1B, MBLAC1, FIBP, BACH1, MADD, INPP5D, KIF1C, METTL22, CLASRP, ARHGAP30, B4GALT3, BCKDK, RTN2, NGEF, AP4E1, ADAM10, LSM4, ZSCAN21, CAMTA2

Column: 13073_2021_908_MOESM6_ESM.xlsx-disease_genes-Unnamed_1
Genes (71): FAM47E, ZNF652, INPP5D, PTK2B, KIF1C, SPAG7, GNPDA1, PSMC3, NDUFB1, ZSCAN21, MBLAC1, FIBP, AKT3, ATG16L1, BCKDK, AKAP6, CLASRP, APP, PARP2, SFMBT2, SLC39A13, SC5D, CCNT2, MSRA, LAMTOR4, ALDOA, MADD, KXD1, CMIP, PPOX, ABAT, STX1B, PSMB6, CCDC85B, B4GALT3, NGEF, ERCC1, FBXL19, ERCC2, SDHC, ZNF48, ENAH, CSTF1, ATXN3, LTBP4, CAMTA2, RIN3, SORL1, ARRB2, SLC43A2, EIF4G3, DCTPP1, NDUFA12, MIMS2, MPV17L2, METTL22, RNF167, ZYX, MED6, SLTM, NYAP1, RAB3A, PITPNA, SUPT3H, SF3B3, OST4, SEPHS2, LSM4, TMCC3, ZNF594, SRA1

Column: 13073_2021_908_MOESM6_ESM.xlsx-disease_genes-Unnamed_2
Genes (64): GAL3ST4, JUND, PSMC3, ATG16L1, MED6, SLC43A2, RAB3A, LSM4, SDHC, MIMS2, ABCA7, FIBP, SRA1, ABI1, SEPHS2, ZNF594, DCTPP1, ZNF48, CLASRP, NGEF, GNPDA1, MADD, ZNF652, MPV17L2, ARHGAP30, BCL7C, APP, PARP2, STX1B, SORL1, PITPNA, SF3B3, INPP5D, ENAH, RIN3, BCKDK, FAM193B, CMIP, CSTF1, KXD1, SPI1, KIF1C, ATMIN, USP21, CCDC152, CTSH, FAM47E, ALDOA, ZSCAN30, MAFK, SC5D, MED11, PTK2B, NYAP1, TMCC3, SPAG7, MEPCE, CCNT2, ERCC2, PGPEP1, LHPP, AKAP6, EIF4G3, AKT3

Column: 13073_2021_908_MOESM6_ESM.xlsx-disease_genes-Unnamed_3
Genes (80): ZSCAN25, ATG16L1, NYAP1, MBLAC1, MAFK, ERCC2, AKT3, FIBP, CCDC6, SLC43A2, KIF1C, MED11, PARP2, GNPDA1, BCL7C, PGPEP1, PSMC3, LSM4, ALDOA, SPI1, ATMIN, JUND, MED6, ZNF48, PITPNA, PLEKHA1, SRP9, TMCC3, CCNT2, STX1B, SORL1, CAMTA2, SRA1, AURKA, OARD1, ERCC1, MPV17L2, FAM47E, PRKAR2B, MADD, CSTF1, CCDC152, CMIP, NGEF, PTK2B, RNF167, MEPCE, ARHGAP30, PIGK, ATXN3, EIF4G3, CLASRP, ENAH, AKAP6, ABAT, USP21, ABCA7, TSLIG3B, BCKDK, RAB3A, KXD1, SC5D, LHPP, ZNF594, ABI1, INPP5D, APP, SEPHS2, DCTPP1, ZSCAN30, SF3B3, SPAG7, CTSH, MIMS2, FAM193B, RIN3, SDHC, GAL3ST4, ZNF652, RNF111

Column: 13073_2021_908_MOESM6_ESM.xlsx-disease_genes-Unnamed_4
Genes (82): FBXL19, FAM47E, SORL1, CSTF1, GAL3ST4, GNPDA1, NDUFB1, SRA1, LSM4, ZNF48, PRKAR2B, USP21, LHPP, DCTPP1, PTK2B, AKT3, CCNH, ABI1, APP, CMIP, BCKDK, BACH1, ENAH, EIF4G3, MIMS2, RNF167, KXD1, ARHGAP5, PPOX, PITPNA, ATG16L1, SC5D, KIF1C, NGEF, STX1B, MED6, LAMTOR4, ERCC1, RIN3, NFYA, CAMTA2, LTBP4, IL34, TMCC3, CCNT2, ARRB2, PGPEP1, SEPHS2, MSRA, RAB3A, MPV17L2, ZYX, CTSH, PARP2, BCL7C, MBLAC1, MADD, GALNT10, ATMIN, MAFK, ARHGAP30, SF3B3, PSMC3, MED11, ABCA7, METTL22, COG4, ZNF652, NYAP1, MEPCE, RANBP9, CCDC152, FIBP, SDHC, INPP5D, ALDOA, CLASRP, ZNF594, AKAP6, ERCC2, SLC43A2, SPAG7

Column: 13073_2021_908_MOESM4_ESM.xlsx-Microglia-scz_genes
Caption: types as above, including excitatory and inhibitory neuronal subtypes, microglia, and oligodendrocyte (Additional file **4**)  Additional file 4. Human brain cell-type disease genes for AD and SCZ
Genes (346): CEBPA, PCBP2, DDX55, NUTF2, SF3B4, LSM1, ZSCAN31, IK, RILPL2, CTNND1, CBR4, APH1B, TOM1L2, SH2B3, PMVK, IDH1, CCDC90B, SFXN2, PLXNA2, VPS45, LRP3, CARD19, ATG16L1, ZSCAN30, YJEFN3, CRK, EPM2AIP1, POLR3H, SPCS1, PARP8, SRA1, ACTR1A, STARD7, CDK10, SFMBT1, RBX1, POC1B, EXOC6B, INPP5K, ZNF48, P2RX7, EP300, ABCC5, VPS29, RTN1, DGKZ, EMX1, ZKSCAN8, CREB1, TSC22D1, PSMA4, GNL3, FGFR1, RAI1, ANKRD11, PIKFYVE, THAP11, PLEKHO1, GTF2H3, KDM4B, SUFU, ATOSA, FASTKD2, AUTS2, CXXC5, SLC7A6OS, SPECC1, PCCB, DNTTIP1, GNA13, MAD1L1, TBC1D10B, SREBF1, FRMD4A, TRMT61A, NBL1, ZNF771, LRP1, CHRNB2, PJA2, DST, RUNX1, BANK1, NAA40, CKB, KMT2E, TBC1D9, PBRM1, TMEM232, APBB3, GID4, ATXN7, SF3B1, LPXN, CEBPG, FOSL2, CNPPD1, OSBPL3, PHF2, TSNAXIP1, UBE2Q1, TLE3, MED19, TADA1, SBNO1, GATAD2A, MTMR4, DDX56, UBE2L6, BTN2A1, RPTOR, ABT1, TRIM37, ERRFI1, HSPD1, NAB2, BRSK2, PPDPF, NRBF2, ARL5B, LIPC, SH3RF3, MSH6, GALNT10, ZBTB18, MAPK3, MOV10, DYM, ZNF865, KLC1, CORO1A, UQCC5, ANKRD44, SCARF1, WBP2NL, EPN2, IREB2, NDUFA2, PCBP3, PRMT7, DUSP2, PLCB2, EIF2B1, BAG4, TRANK1, METTL21A, B9D1, ETF1, SEMA4C, ZNF592, GLT8D1, TCTN1, RANBP9, ZSWIM6, ATP13A1, CEP170, MAFK, PAIP2, HECTD1, SIRPA, COX17, SLC35A4, ERI1, RAB27A, TMCC3, SAE1, TOMM34, ARFGEF2, VRK2, PTGES3, KDM3B, DNAJB6, OST4, ZDHHC5, HAT1, RPS11, MLXIP, HVCN1, SNU13, PIM3, NOSIP, STAT6, MLH1, PITPNM2, SEC11A, TRAF3IP2, CD14, PLCL2, MIEF1, ZFHX3, GNPDA1, DPH1, REEP2, SLC7A6, VEGFA, NINJ1, BTAF1, SPG7, GPN3, PIH1D1, WDR73, RERE, RAB10, PLA2G15, INPP5D, MDH1B, AP3D1, STIP1, STK35, FANCL, PDE8A, FAM120A, BNIP3L, ADAR, THOC7, MAP3K11, SPATA33, GBF1, OGDH, MAP7D1, BOLA1, PPTC7, HSBP1L1, CEP128, TCF4, ACBD6, ATPAF2, DIRAS1, SMC4, RPL13A, REV3L, TRAPPC3, FRMD4B, MARCKS, SRP14, GSTO2, ATF1, ABCB9, SNX8, MSR1, MARK2, PLEKHM3, ARID1A, MEF2C, FBXO11, ABI1, HSPA9, KIAA0319L, RASA3, SPATA2L, KLF7, SMAD7, CIAO1, STK4, PARP2, DNM1L, ADO, NDUFA6, CHMP1A, FOXO3, TKT, NFKBIA, FARSB, DRC3, PRMT1, ENSA, ARFGAP2, LPIN2, IFT81, BACH1, ANAPC7, PPP2R3C, AKT3, TRIM8, SDCCAG8, RALGAPA2, SPATS2L, NEDD9, YWHAE, PLCG1, CENPT, KIF21B, ATP2A2, NEK4, HSP90AB1, HDAC5, FAM120AOS, ADAM10, TMEM127, WBP1L, TXNL4A, NSUN6, TMED2, TBC1D15, FURIN, RSRC2, RPL13, ARHGAP5, RNF111, ZNF184, PPP2R2A, FCGRT, SGSM3, PSMG3, ZMAT2, GPATCH2L, TMEM170B, SMG6, HMGN4, ZNF559-ZNF177, TSHR, NCK1, SNRNP35, KCNN1, TDP2, VPS37A, MSL2, ZEB2, DNAJC18, ACOT13, TMEM63B, STAG1, CLCN3, MAN2A1, CKAP5, RAB11FIP5, SMDT1, DAAM1, RANBP10, CLUH, ACYP2, SMIM13, CAMTA1, USP13, TUBE1, GAS6, RAB8B, SFXN5, MRPL14, FAM216A, FAM229B, DCP1A, PIK3C2A, ARL3, CNNM2, TYW5

Column: 13073_2021_908_MOESM4_ESM.xlsx-Microglia-ad_genes
Caption: types as above, including excitatory and inhibitory neuronal subtypes, microglia, and oligodendrocyte (Additional file **4**)  Additional file 4. Human brain cell-type disease genes for AD and SCZ
Genes (123): MED11, RNF167, RUNX1, CASS4, SC5D, ZSCAN30, DEDD, ARHGAP30, RANBP9, CD55, ZNF652, SERINC5, TFRC, CREBZF, NDUFS2, SPI1, PITPNA, NYAP1, CCNT2, CSTF1, APH1B, ARRB2, LSM4, RAB3A, PLCG2, C3, FIBP, PICALM, RTN2, DNAJB6, MEPCE, CTSH, EED, SFMBT2, PSMC3, CMIP, INPP5D, PTK2B, CAMTA2, STX4, BCKDK, MAFK, ITGAL, KIF1C, RPS6KA2, PSMB6, NCK2, ALDOA, NFYA, TRIP11, SLC39A13, B4GALT3, DCTPP1, SDHC, SORL1, LAMTOR4, TRIB1, SPRED1, APP, MINK1, SLTM, ATG16L1, PRR14, APOE, SEPHS2, AKT3, RIN3, SCIMP, OST4, BCL7C, PARP2, SRA1, PPOX, GALNT10, SPAG7, SH2B3, ZNF688, RUNX2, RAB8B, PGPEP1, ZNF594, APOC1, ERCC2, BIN1, ADAM10, UFC1, GAL3ST4, BACH1, ZNF48, JUND, KAT8, TSLIG3B, ARMC5, CCNH, ZNF785, TMEM170B, ERCC1, PLEKHA1, MPV17L2, CCDC85B, ABI1, SUPT3H, ATXN3, SPPL2A, TMEM259, ZCWPW1, RNF111, SCARF1, TSC22D4, PILRA, CPSF2, OARD1, LACTB, NDUFB1, USP6NL, ADAMTS4, HDAC5, CCDC6, PELP1, MIMS2, ABCA7, SLC43A2, GNPDA1

Column: 13073_2021_908_MOESM4_ESM.xlsx-Oligodendrocyte-scz_genes
Caption: types as above, including excitatory and inhibitory neuronal subtypes, microglia, and oligodendrocyte (Additional file **4**)  Additional file 4. Human brain cell-type disease genes for AD and SCZ
Genes (291): TMEM243, SEMA6A, SORCS3, HARBI1, FANCL, AUTS2, DMTF1, NCAM1, TRAPPC3, PTPRK, MAGI2, ANAPC7, ACYP2, NKX2-2, SRPK2, ETF1, GPN3, KLC1, MOV10, FAM216A, MSL2, MAP7D1, GALNT10, LHFPL3, CXXC5, MARK3, RAD50, GRAMD1B, DLX1, FRMD4B, RANGAP1, RFTN2, WDR73, ZC3H7B, DSTYK, CDH13, TMED7-TICAM2, SMC4, TMEM63B, TSPAN3, TFAP2E, FXR1, VRK2, BAG4, TSPAN1, CEP128, HSPD1, UST, KMT2E, ATG13, RPRD2, ZNF592, SETD4, CLTA, TMEM178B, LSM1, EML6, PCDH9, SREBF1, IP6K3, PHACTR3, MIEF1, SLC4A9, ZEB2, PTPRE, GRID1, PSMG3, TSFM, ENSA, GRM3, BCL2L2-PABPN1, POC1B, DYM, SEMA4C, FANCI, EPN2, AMBRA1, ACTR1A, ARPC5, HDAC5, HIF1AN, CLCN3, SMIM10L1, IREB2, ADIPOR2, NDFIP2, TNIK, ZNF165, KDM3B, ERRFI1, RNF111, SUGP1, RAB27A, PTPRF, IGSF9B, CBR4, KIZ, GLTP, VPS37A, TYW5, GNE, UQCC5, MMAB, CYP26B1, NFATC3, APH1B, AP3D1, WNT5B, ARFGEF2, FOXO3, SNU13, ANKS1B, SH3GL3, ADAMTS8, CTNND1, MAPK7, KCNB1, CCDC25, SPATS2L, ATOSA, CEP170, DDHD2, FAM229A, PDE4B, ZNF322, PLPP5, SF3B1, STAG1, HIPK3, CDH8, ZNF365, FOXP1, GRB10, PREX1, DRC3, NT5DC2, DPCD, CKB, PLCL1, LRP4, PPP1R16B, ADGRL3, MAN2A1, MOB4, HBEGF, OTUD7B, ARID1A, PANK4, SLC12A2, KLF10, PPP2R2B, RBM26, MAU2, GNPDA1, SLC35G2, ATG16L1, FAM120AOS, MED19, SCAMP3, SMIM13, PPP2R2A, ORC5, ZER1, REV3L, PET117, CDH2, DPYSL2, ZSCAN30, BTN3A2, PPP1R3B, EDIL3, RAI1, SUFU, ATF4, ANKRD11, ACTR5, VPS45, CDH11, MTMR4, JAM3, ZNF408, CBR1, ERBB4, UBALD1, KCNS1, CKAP5, ZNF184, IQCJ-SCHIP1, CHMP1A, NMB, FTCDNL1, TMEM170B, TOB2, DNM1L, RAB10, MPPED2, RASA3, ATP2A2, TMED2, BNIP3L, ATF1, ADAM10, MLXIP, SPATA33, PIM3, CNNM2, CTDSP2, KIF21B, ALG12, ZSWIM6, AP3B1, ANKRD44, SDCCAG8, FURIN, SYNM, PCCB, RPS10-NUDT3, TOM1L2, NFKBIA, CPEB1, SAE1, MRPL14, B9D1, ATP9A, TTC12, IFT81, ZDHHC5, ZNF891, PROX1, PMF1-BGLAP, CRELD2, TNKS, TCF4, QTMAN, MORC3, PARP2, FRAT1, MVK, PPP2R3C, POLL, TEF, KIAA0319L, FAM47E, NOL4, TSPAN5, PTN, SPTBN1, ABHD2, MARK2, ARHGAP1, HSPA9, ABT1, RPS19BP1, TRMT61A, ADGRB3, NBL1, DYNC1I2, SCAMP1, THAP2, SPG7, SH3RF1, FRMD5, FAM222A, HSPE1-MOB4, DST, DIRAS1, FAM120A, BRSK2, NAGA, RBBP5, INPP5K, RERE, NFASC, SLC6A9, TRIM8, FOSL2, RPTOR, MSRA, SH2B3, SREBF2, SMAD7, GPM6A, TMEM219, SPECC1, HMGN4, LETM2, PIGK, ZSCAN16, TSHR, PCBP2, ZFC3H1

Column: 13073_2021_908_MOESM4_ESM.xlsx-Oligodendrocyte-ad_genes
Caption: types as above, including excitatory and inhibitory neuronal subtypes, microglia, and oligodendrocyte (Additional file **4**)  Additional file 4. Human brain cell-type disease genes for AD and SCZ
Genes (63): GNPDA1, GNE, B4GALT3, SPRED1, RPS27L, SFMBT2, SCARA3, APH1B, AKAP6, FRAT1, ARHGAP5, FAM229A, KXD1, FOSB, ZNF689, LACTB, FIBP, PIGK, ZNF3, PSMB6, COG4, ZSCAN21, FAM47E, EED, SERINC5, CLASRP, CDH2, ZSCAN30, ADAM10, PRR14, NYAP1, GALNT10, HDAC5, TMEM170B, TSC22D4, MSRA, TRIM4, ADAMTS4, APP, SH2B3, TMCC3, SF3B3, PLEKHA1, BIN1, RNF111, PICALM, LHPP, CCDC6, CCDC85B, SORL1, FBXL19, ZNF688, ZNF652, ENAH, ZKSCAN1, PFKFB2, CLU, NDUFS2, SMIM10L1, CCDC25, ZNF785, MBLAC1, SRP9

Column: 13073_2021_908_MOESM4_ESM.xlsx-Ex1-scz_genes
Caption: types as above, including excitatory and inhibitory neuronal subtypes, microglia, and oligodendrocyte (Additional file **4**)  Additional file 4. Human brain cell-type disease genes for AD and SCZ
Genes (444): BIVM-ERCC5, CKAP5, MLXIP, EMX1, NEMP2, KMT2E, SPTSSB, TOB2, PIM3, PPP2R2B, PEX5L, SH2D3C, SPTBN1, RBM26, MRPL14, CREB1, SPG7, FGD3, FURIN, RTN4, ABCB9, POC1B, KCNIP2, BCL11A, EDIL3, BZW1, PCLO, GRID1, DAZL, DST, PARP2, ABI1, INA, STAG1, RANBP9, ARID1A, MEF2C, SCAMP3, MAPK3, SPCS3, REV3L, SAE1, PPDPF, MPHOSPH9, ARPP21, ZNF592, TMEM232, MIEF1, CWC22, GRAP2, MAN2A1, TOM1L1, ZNF184, EML6, SPMAP2L, FOSL2, TFR2, TFIP11, LSM1, PLCL1, SATB2, CDH10, PIGK, PARP3, MAPK7, RASA3, ADIPOR2, CACNA1S, GSTO2, CLU, JKAMP, DMTF1, ACBD6, NUDT1, TOX, ZSCAN31, THRB, TRIM9, AMBRA1, KLF6, PJA2, ASH1L, SRPK2, NKAIN1, PTPRU, ISY1-RAB43, TKT, FAP, SUFU, CEP128, ATXN7, URB2, UBE2Q1, ARFGEF2, EIF2B1, NWD2, RBX1, IREB2, SPATS2L, FAM216A, MYO1E, GRIN2A, GRIA4, DLX1, PTPRF, SYNM, ETF1, ATF1, PPP1R16B, FTCDNL1, ZNF365, TDRD9, KCNJ3, ATOSA, ZNF623, MARK2, ERBB4, CTNNA1, MAP1A, NDRG4, ZNF385B, TJAP1, DLX2, L3HYPDH, ACYP2, PPP2R5B, ADAMTS15, BRSK2, MSRA, CTNND1, ARFGAP2, ARID5B, KDM4A, NR1H3, STK40, FRAT1, ANKS1B, SFXN5, ERLIN1, KCNN1, SETD6, ESAM, GRM4, SUGP1, TPBGL, SH3GL3, FOXO3, GNPDA1, OGDH, DCP1A, SGSM3, DLG2, CALM1, TTC12, EIF5, LRRTM2, ATPAF2, PPP1R13B, PLCB2, RERE, CCDC152, ANKRD13A, PRMT1, RPS19BP1, TRIM8, ALG12, SPRY2, CLP1, ZNFX1, FOXP1, HDAC5, PHACTR3, TYW5, SNRPB, PCBP2, ANAPC7, UQCC5, MED19, IFT81, EPN2, BCL2L11, VPS45, NDUFA6, ASCL5, DPYSL3, UBALD1, RNF111, TMED2, GMIP, WNT5B, CHRNB2, TCF4, TBR1, ZC3H7B, EGR1, ZDHHC5, TMEM161B, ATG16L1, SMG6, PLA2G15, KCTD18, PPP2R2A, TAF5L, SLC25A12, MAD2L1BP, ZKSCAN8, PBRM1, GPC6, CHMP1A, AUTS2, GPR135, SPECC1, MAU2, ELAVL2, CNTN4, ADGRB3, SH3RF3, IGSF9B, FYRD1, PRICKLE2, DUSP6, SMIM15, EFR3B, ATP2B2, EEF1B2, PDE2A, RAB10, MEI1, NT5DC2, CTDSPL, ZNF292, ACTR1A, ADAM22, NBL1, SREBF1, RPS10-NUDT3, ACOT13, CCDC92, ZMAT2, LETM2, MAD1L1, ARPC3, CRELD2, ZEB2, TP53BP1, PTPDC1, ANK2, LRP4, CDH9, RPTOR, METAP1D, HSPA9, GPM6A, GABPB2, ELAC2, TMEM178B, CORO7, AGO4, SPA17, OST4, HARS2, RBKS, GPN3, SMIM13, KCNA2, KCNN3, REEP2, PTPRT, MAP3K9, GALNT12, NRGN, CACNB2, DZIP1, POMC, SREBF2, ENDOG, NISCH, NOS1, KHDC1, MTMR4, NFAM1, ERVMER34-1, PBX1, SLC4A9, HMGN4, DDX55, CYP26B1, SBNO1, ZSCAN12, STIP1, ANKHD1-EIF4EBP3, KCNQ5, DSTYK, TMEM219, BAG4, GIT2, POM121L2, CXXC5, ITGA6, RILPL2, LEMD2, MAP7D1, GRAMD1B, KLC1, R3HDM2, NDFIP2, KALRN, FAM120A, CKB, FUT9, MMP16, MRPL33, SLC32A1, NPM3, SPR, PRSS16, TNKS, FAM47E, YWHAE, FABP3, WDR55, SIAE, RGS6, GTF2H3, ANKRD11, CUL9, SOX5, PSIP1, CDH8, EXOC4, BAG5, DDHD2, BOLA1, RCOR2, TFAP2E, WDR82, SRA1, SPATA33, LRRN3, ABT1, THOC7, CACNA1C, CNNM2, ARRDC3, ANKRD44, SORCS3, TMEM132D, FXR1, KLF10, JRK, ETNK2, PLPP5, DNAJC27, FAM120AOS, OTUB1, SH2B3, HBEGF, ADAMTS8, FRMD5, ASAP1, TNRC6B, ARMC7, NOL4, LRRC9, GABBR2, B9D1, BCL2L2-PABPN1, RILPL1, HCN1, PITPNM2, ACTR5, SERP2, TMEM63B, ROBO3, NGEF, NDST3, SEC61A1, PTPRK, KIAA0319L, RAI1, HAT1, SMPD3, ZNF391, TPBG, WBP1L, SMC4, CORO1A, TMTC1, OPRD1, KCNB1, GALNT10, ADAM10, CDH2, MORC3, PRMT7, TRAPPC3, STIM2, PPP2R3C, NDUFS1, MED6, ERRFI1, ZSWIM6, BCL6, DAAM1, DGKZ, TADA1, ATG2A, PLCL2, TSHR, GNL3, FES, PROX1, MARK3, SNU13, SLC4A10, ABHD2, ZBTB18, ZKSCAN3, DCP1B, HECW2, ZNF318, RTN1, NEURL1, KIF21B, IQCJ-SCHIP1, ATP2A2, CCNH, GRIA1, NPAS3, ASAH1, THBS1, CPEB1, CLCN3, TDP2, ABHD14A-ACY1, ZSCAN30, SYT13, EXT1, NAA40, DRD1, GRIN2B, TSC22D1, LPCAT4, NFASC

Column: 13073_2021_908_MOESM4_ESM.xlsx-Ex1-ad_genes
Caption: types as above, including excitatory and inhibitory neuronal subtypes, microglia, and oligodendrocyte (Additional file **4**)  Additional file 4. Human brain cell-type disease genes for AD and SCZ
Genes (71): EPHX2, EIF4G3, ZNF688, CCDC6, CPEB2, BIN1, CCDC85B, OST4, SRA1, MED6, CDH2, APH1B, IL34, SPPL2A, SRP9, ATMIN, CCDC25, ABAT, NGEF, NDUFS2, STX1B, PPOX, PRKAR2B, RNF111, ADAMTS4, AP1AR, APP, ZSCAN30, TSC22D4, PRR14, ZKSCAN1, MSRA, PSMC3, LACTB, SERINC5, FAM193B, AURKA, AP4E1, ZNF689, ESCO2, SLC39A13, USP21, SFMBT2, ENAH, AKAP6, ERCC1, SLTM, COG4, METTL22, GALNT10, MADD, DCTPP1, ZSCAN25, NYAP1, PLEKHA1, CLU, SORL1, B4GALT3, LTBP4, ZYX, ABI1, CSTF1, PICALM, SCARA3, SC5D, SF3B3, ADAM10, FIBP, GNPDA1, CCNT2, NDUFA12

Column: 13073_2021_908_MOESM4_ESM.xlsx-Ex2-scz_genes
Caption: types as above, including excitatory and inhibitory neuronal subtypes, microglia, and oligodendrocyte (Additional file **4**)  Additional file 4. Human brain cell-type disease genes for AD and SCZ
Genes (431): SPR, TPBGL, PTPRT, CREB1, KLF6, LEMD2, ATP2A2, DCP1B, KCNIP2, AMBRA1, PHACTR3, ETNK2, MED6, CTNNA1, PPP1R16B, SPRY2, DRD1, BRSK2, SMIM15, FGD3, RBX1, ZNF391, HARS2, TAF5L, POM121L2, URB2, SLC25A12, ACOT13, BCL6, TNKS, TADA1, GPR135, CUL9, JKAMP, ZBTB18, HMGN4, SYT13, DLG2, ZNF184, FAM120A, SLC4A10, CLCN3, IQCJ-SCHIP1, RNF111, ZNF385B, ESAM, EIF5, EGR1, THOC7, ABHD14A-ACY1, TTC12, MAN2A1, ERRFI1, ATG2A, ASAH1, AUTS2, DGKZ, FUT9, ASAP1, PIM3, GPM6A, TFIP11, PLA2G15, RERE, CPEB1, TYW5, SMG6, SRPK2, PLPP5, GRIN2A, EPN2, LSM1, CCDC92, GRIA1, SLC32A1, SOX5, KDM4A, SUGP1, MTMR4, MORC3, FYRD1, SH2D3C, NFAM1, SERP2, SNU13, NISCH, FOXP1, TMTC1, SPTSSB, NUDT1, ALG12, EXOC4, GRAP2, PJA2, ZNF592, TNRC6B, ADAMTS8, IFT81, ARPP21, PCBP2, ZSCAN30, ACBD6, PRMT1, POMC, PRICKLE2, MEI1, GIT2, KMT2E, KCNB1, SPATS2L, SIAE, PIGK, BAG4, FTCDNL1, DNAJC27, PPP2R2B, KCNN3, ADAMTS15, SPG7, RGS6, NRGN, OPRD1, OTUB1, ANKRD13A, KIF21B, SPA17, NKAIN1, LETM2, PTPRF, STIP1, RILPL2, GRAMD1B, MARK2, NWD2, EXT1, ZSCAN31, DAAM1, STK35, RAB10, CXXC5, CACNA1S, FABP3, WDR82, VPS45, RPS19BP1, ZNF623, DLX1, SPECC1, TOB2, ARMC7, TOX, ADAM10, ZNF318, ELAVL2, PROX1, ATG16L1, GTF2H3, LRP4, CKB, SPTBN1, PRSS16, PBX1, ADGRB3, CORO1A, SETD6, ZNF365, PLCL2, GRID1, SPCS3, ABCB9, ATP2B2, DMTF1, TMEM219, SNRPB, SYNM, JRK, LPCAT4, KCNQ5, SREBF1, ABI1, RILPL1, GALNT10, METAP1D, ABHD2, STK40, FURIN, KCTD18, ANKRD44, MRPL33, RPS10-NUDT3, INA, PDE2A, WDR55, ENDOG, ARFGEF2, B9D1, NFASC, DCP1A, CLU, ARID1A, MSRA, MPHOSPH9, MAD1L1, MAD2L1BP, HCN1, ANAPC7, SBNO1, MEF2C, DSTYK, STAG1, GRIA4, STIM2, DST, UBE2Q1, BCL2L2-PABPN1, ERVMER34-1, IREB2, TFAP2E, KLC1, EML6, NDFIP2, ACTR1A, NEMP2, UBALD1, ZKSCAN3, SFXN5, TRAPPC3, DPYSL3, CNNM2, ITGA6, YWHAE, CALM1, ATF1, GALNT12, NOS1, KIAA0319L, ANKHD1-EIF4EBP3, HAT1, ARRDC3, RAI1, ARFGAP2, REV3L, R3HDM2, ARPC3, TPBG, ASH1L, TMEM132D, NT5DC2, PPP2R2A, ASCL5, CNTN4, SPMAP2L, SGSM3, ADAM22, SH3GL3, TDP2, HECW2, TCF4, GRIN2B, AGO4, LRRTM2, ZNFX1, DUSP6, KCNJ3, NPAS3, MYO1E, GABPB2, ACTR5, ELAC2, BZW1, LRRC9, FES, WNT5B, TMEM178B, LRRN3, ACYP2, GSTO2, RANBP9, ZKSCAN8, CKAP5, RCOR2, NBL1, PPP2R3C, CCNH, BAG5, CEP128, IGSF9B, MAP7D1, PPDPF, GNPDA1, TKT, FAM216A, TRIM8, OST4, TSHR, PLCB2, ADIPOR2, CACNA1C, NDUFS1, TP53BP1, ANK2, GPN3, MAP3K9, ERLIN1, KCNN1, RASA3, NPM3, SH3RF3, GRM4, TBR1, THRB, FOXO3, ZSWIM6, SUFU, GABBR2, GMIP, ZDHHC5, BOLA1, FXR1, HSPA9, PARP3, NOL4, FAM120AOS, FRMD5, KLF10, ARID5B, MED19, CORO7, MLXIP, CYP26B1, ANKS1B, L3HYPDH, CLP1, PLCL1, TRIM9, UQCC5, RTN1, PCLO, SEC61A1, TSC22D1, PEX5L, CTDSPL, NDUFA6, CRELD2, PITPNM2, TMEM161B, DAZL, ZEB2, RPTOR, MRPL14, CHRNB2, MMP16, CTNND1, ZC3H7B, PPP1R13B, TDRD9, NEURL1, HDAC5, CACNB2, SMPD3, FAM47E, SLC4A9, CCDC152, EMX1, ABT1, DDHD2, NAA40, ATPAF2, SH2B3, NDST3, TMEM63B, SORCS3, NDRG4, MAPK7, TMED2, EFR3B, SMIM13, ATXN7, BCL2L11, RBM26, REEP2, PTPDC1, TOM1L1, FAP, MIEF1, DDX55, ZMAT2, MAP1A, TMEM232, CDH2, TJAP1, DZIP1, RBKS, MARK3, SPATA33, SATB2, ZNF292, PRMT7, OGDH, GNL3, CWC22, HBEGF, PARP2, CHMP1A, PSIP1, BCL11A, EIF2B1, ANKRD11, MAU2, PPP2R5B, FOSL2, KALRN, TFR2, ETF1, ZSCAN12, SMC4, PTPRK, MAPK3, ROBO3, RTN4, POC1B, SRA1, SREBF2, PBRM1, WBP1L, EEF1B2, KHDC1, KCNA2, ATOSA, ERBB4, NGEF

Column: 13073_2021_908_MOESM4_ESM.xlsx-Ex2-ad_genes
Caption: types as above, including excitatory and inhibitory neuronal subtypes, microglia, and oligodendrocyte (Additional file **4**)  Additional file 4. Human brain cell-type disease genes for AD and SCZ
Genes (69): ZNF688, EIF4G3, NDUFS2, SF3B3, RNF111, AP1AR, SC5D, CCDC6, SLC39A13, GALNT10, NDUFA12, ADAM10, GNPDA1, SRP9, AKAP6, PICALM, SRA1, BIN1, ENAH, MED6, PLEKHA1, ZSCAN25, ZNF689, NYAP1, ZYX, SFMBT2, TSC22D4, B4GALT3, CPEB2, USP21, CLU, CCDC85B, STX1B, PSMC3, AURKA, SLTM, ADAMTS4, LACTB, CSTF1, MSRA, ZKSCAN1, APP, ESCO2, ATMIN, MADD, PRR14, FAM193B, EPHX2, COG4, AP4E1, CCNT2, LTBP4, ABI1, METTL22, FIBP, SERINC5, PRKAR2B, SPPL2A, SORL1, APH1B, IL34, CCDC25, CDH2, SCARA3, DCTPP1, PPOX, NGEF, ERCC1, ABAT

Column: 13073_2021_908_MOESM4_ESM.xlsx-Ex3e-scz_genes
Caption: types as above, including excitatory and inhibitory neuronal subtypes, microglia, and oligodendrocyte (Additional file **4**)  Additional file 4. Human brain cell-type disease genes for AD and SCZ
Genes (430): ZSCAN31, CRELD2, TMEM178B, TDRD9, SCAMP3, PRMT1, PPP2R2A, ANK2, RCOR2, GTF2H3, SAE1, PPP2R5B, MAPK3, MARK2, IQCJ-SCHIP1, UBE2Q1, MEI1, MSRA, PTPRK, KHDC1, SMIM15, HBEGF, MRPL14, TMTC1, ITGA6, SERP2, CDH9, DCP1B, UST, MAPK7, CYP26B1, OTUB1, ADAM22, SMG6, NOS1, RILPL2, MED6, TOM1L1, SRPK2, ETNK2, GALNT10, FAM120A, NOL4, ADGRB3, SETD6, BZW1, RASA3, SPG7, RPS10-NUDT3, CLCN3, EML6, PLCL1, TJAP1, FRAT1, MRPL33, CTNND1, ABCB9, PIM3, ELAVL2, SRA1, MTMR4, BIVM-ERCC5, ADAMTS8, PRSS16, CLU, PRMT7, SGSM3, MMP16, EXT1, LRP4, FYRD1, PPP1R13B, PRICKLE2, PARP3, TTC12, TKT, ADAM10, BCL6, SLC25A12, IGSF9B, CTDSP2, TADA1, JRK, ABHD2, KCNN3, PITPNM2, PPP1R16B, MAP1A, NDFIP2, ENDOG, LEMD2, ACTR1A, STIM2, RILPL1, STIP1, FOXO3, SIAE, EXOC4, TSC22D1, MPHOSPH9, FOSL2, RGS6, FRMD5, GRAMD1B, WNT5B, ZBTB18, ZSWIM6, JKAMP, RNF111, BCL11A, ANKRD13A, CLP1, BAG5, RPTOR, DDHD2, GMIP, SOX5, TMEM161B, FAP, KLC1, CTDSPL, IREB2, HSPA9, KMT2E, ARFGAP2, GNL3, KCTD18, KCNQ5, DGKZ, SPATS2L, PTPRT, OST4, TOX, FXR1, CACNB2, TRIM9, HIPK3, RANBP9, HAT1, THOC7, PLPP5, STK40, RBKS, PCBP2, TMEM232, ZKSCAN3, TFAP2E, STAG1, PARP2, PHACTR3, TP53BP1, HECW2, SUFU, TMEM219, ASAH1, PPP2R3C, ARPP21, PTPRF, GABBR2, TYW5, EFR3B, ZNFX1, REEP2, KIAA0319L, R3HDM2, CCDC152, ETF1, WBP1L, CREB1, FAM216A, KIF21B, ANAPC7, LRRC9, SPTBN1, GNPDA1, HCN1, GRID1, ACOT13, KCNA2, ARMC7, KDM4A, SNRPB, EIF2B1, TNRC6B, ERBB4, DCP1A, SMC4, TPBG, SPECC1, NDUFS1, TDP2, RBX1, MARK3, PPDPF, RAI1, TOB2, MAD1L1, RPS19BP1, STK35, PCLO, SLC4A10, FAM120AOS, ATOSA, NDUFA6, NT5DC2, ABT1, PIGK, NKAIN1, KCNB1, SORCS3, SATB2, MAP3K9, KLF6, CUL9, CTNNA1, TSPAN5, ANKS1B, BCL2L2-PABPN1, NGEF, PSIP1, BAG4, TRIM8, RTN1, NRGN, FES, ANKRD11, CDH11, PDE2A, ROBO3, DLX1, EIF5, DRD1, TAF5L, PROX1, KCNN1, OGDH, PLCL2, CEP128, ARPC5, GRM4, TMEM132D, ZEB2, NWD2, CHRNB2, ZNF292, SBNO1, FUT9, AUTS2, GABPB2, ATXN7, KCNJ3, GIT2, CCNH, SH2B3, CORO1A, ATP2A2, METAP1D, SPRY2, NDST3, SPATA33, CHMP1A, L3HYPDH, SFXN5, PTPRU, GPN3, MAP7D1, MORC3, CALM1, ARID5B, MIEF1, INA, NISCH, B9D1, SH2D3C, DNAJC27, ACBD6, CKB, ERLIN1, SPTSSB, HDAC5, NBL1, CCDC92, ATG2A, PPP2R2B, ALG12, TBR1, PLCB2, TMED2, WDR55, ZNF365, GRIA1, BRSK2, CNTN4, TNKS, ZKSCAN8, NEURL1, EDIL3, DUSP6, TMEM63B, ZDHHC5, FABP3, OPRD1, DLG2, SMIM13, MYO1E, ZSCAN12, DAAM1, RAB10, VPS45, CDH10, HARS2, ABI1, LPCAT4, HMGN4, TSHR, MLXIP, SH3RF3, ZNF623, ZMAT2, SPA17, IFT81, ARID1A, BOLA1, GPR135, ASH1L, POC1B, CACNA1C, PTPDC1, CDH8, ACYP2, TPBGL, PBRM1, CPEB1, UQCC5, LETM2, GSTO2, PJA2, CKAP5, TRAPPC3, KALRN, GRIN2A, SNU13, LSM1, MAD2L1BP, EEF1B2, CDH12, DMTF1, AMBRA1, SYNM, PLA2G15, YWHAE, ZNF318, ASAP1, CXXC5, NR1H3, ZNF385B, DDX55, RERE, CDH2, GPC6, SREBF1, AGO4, URB2, FTCDNL1, DSTYK, SMPD3, MAN2A1, REV3L, GRIA4, GRIN2B, EMX1, UBALD1, FOXP1, SYT13, SEC61A1, PEX5L, ZNF184, NAA40, CNNM2, ZSCAN30, ELAC2, DPYSL3, GALNT12, LRRTM2, THRB, MAU2, NPAS3, RBM26, ATP2B2, EGR1, NUDT1, SH3GL3, ANKRD44, ESAM, SUGP1, NDRG4, ATF1, ZNF592, LRRN3, SPCS3, PBX1, FURIN, ANKHD1-EIF4EBP3, CWC22, ZNF391, ATG16L1, ERRFI1, TFIP11, MED19, RTN4, TFR2, ACTR5, NPM3, ARFGEF2, KCNIP2, KLF10, MEF2C, EPN2, TCF4, SREBF2, ZC3H7B, GPM6A, WDR82, SLC32A1, ARRDC3, NFASC, ATPAF2, SPR, DST, DZIP1
